Paper: PMC10784340 (part 5 of 5)
Source: Rummagene, which extracts columns of genes from supplementary tables. Genes are given as human symbols even where the study used another organism, and not in the table's order.

Column: 43032_2023_1337_MOESM1_ESM.xlsx-Mutated_genes_in_each_group-NC08
Caption: gene expression protein and are predicted to affect the normal expression of the gene (**Supplementary materials**)  Supplementary file1 (XLSX 248 KB)
Genes (334): PDE4DIP, AMPD3, KIAA1549L, LBP, AKAP12, CALD1, ABCB9, FNDC3A, PRDM1, USP43, LPA, C15orf61, THBS4, KIF9, CSGALNACT1, SLAMF8, NT5DC4, FAM168A, TRIL, MROH7, DGKQ, KIF19, PSTPIP1, KIF1A, CCDC17, MAST3, OBSL1, TMC4, CHST11, PAQR5, GPATCH4, LDB3, KRTAP4-11, NAA50, COL18A1, ABCA13, RANBP6, TGS1, TMEM79, CECR2, WDR55, OAS2, TLL2, SFT2D3, ZNF496, COL4A5, PRTG, TAS1R3, IFRD2, POMT1, TMCO6, TBX1, FCGR2B, TP53I11, RPS6KL1, JPH3, TEDC1, COL16A1, CLEC18B, CSTF3, PKN1, BRME1, SIRT1, DTHD1, HECTD4, VCAN, DSCAM, COL5A3, ZDHHC5, ZNF808, ARSA, ERBB3, GBP1, OR4C46, RYR1, TANGO6, FIGN, APOB, SP1, GIPR, PDLIM2, DST, PRSS12, NTN3, KRTAP5-10, FRAT1, GDF11, VAC14, GPBP1L1, EXTL2, RAPGEF5, CNNM4, SPTBN5, CPAMD8, NAAA, DSC3, LATS2, SHPRH, ZGRF1, TNXB, SCAI, ZFHX3, KRT33B, HRC, P2RX7, HARS2, GOLGA3, SLC2A8, SCARA3, PLCG2, SLC25A47, MOB2, TMEM131L, ABCA9, CYP21A2, GNPTAB, FCAR, NEB, TRIM33, SLC1A3, ATN1, KRTAP3-3, PCDHB10, CHMP4C, EXOSC9, TRAM2, PCMT1, ADCK1, SPG11, CEP70, TACC1, TTF2, TBC1D8, RPL27A, SPHK2, BARHL1, IQSEC3, DUSP5, PRDM2, ADAMTS19, UBXN11, KATNIP, HOXC11, CLCNKB, FTSJ3, BHMT, ESYT1, MKRN1, SHFL, FAM217B, NOP16, MTHFD1L, KCNN2, PCDHB15, CDH7, ZNF24, VWF, FITM2, GPR179, MAGEL2, CFAP61, ZNF598, PALB2, PTPN23, TUT7, PCDH17, VNN2, TMEM63A, MYOZ2, RIPK2, CYP2D7, SPATA7, ZNF19, ITPR3, ATAD3B, DDX31, OR4D11, FCRL5, XPC, ENTREP2, KIT, ATP10D, TSHZ1, MEOX2, XPO5, NOTCH1, CIB1, FOXM1, ZNF560, TMEM191B, MYH6, OSBPL10, OXR1, NPIPB5, PCDHB9, TARBP1, LMBRD1, CCDC177, GLI3, ANKLE1, CD244, MAGEC1, DSTYK, HEXIM1, CCBE1, YTHDC2, MYO15A, IGDCC4, CHN2, KRABD3, MMACHC, KCNT1, EXPH5, NPAS3, EXO1, NPLOC4, ZNF175, C16orf96, ADAM15, KIFC2, MEI4, SDK2, PTPRZ1, OR4C15, LIMS2, MINDY4, GCN1, CCDC13, OR2S2, KMT5B, NOL6, SORBS3, EFCAB13, LCTL, ANGPTL6, ZNF473, CERK, SPIDR, SYNE2, SFXN2, TBATA, PLA2G6, TMEM119, B3GNT3, OR11G2, IL12RB2, TTLL4, OTOGL, HIPK1, GGT5, SLC22A16, IRAK2, NUBPL, LSR, HEATR5B, PRAM1, CDCA8, NUDT7, MED11, NIF3L1, LRP1B, RAD54L, ATXN3, FSCN3, BCR, C1QTNF8, BAHCC1, KRT35, P3H1, RAI1, MS4A18, CPXM2, KRTAP4-3, DDX60L, PIK3C2G, MYO3B, ACTR3C, AFDN, ESPN, MYOM3, RANBP2, ZBTB22, CCDC61, EIF2B2, SACK1A, CASZ1, GLMP, RPL12, NRAP, MROH2B, OR2T3, ZNF628, IST1, COBL, LMX1A, CNPPD1, TMEM59L, HSPBP1, DNAJA3, MYH11, GSN, LSP1, HERC2, ALPG, PON3, VSIG2, CHKA, NOC2L, GALNT7, TLX1, RTN4IP1, INO80, SCFD2, IL22RA2, FDFT1, PRKRA, FAHD1, SMCO1, OR5K2, NEGR1, POLR1G, PLCB2, HSPG2, ANKRD17, MYH7B, ZSCAN32, KIF7, GHSR, PRPF40A, MYO1G, MSR1, IGSF10, DNMT3L, ENO1

Column: 43032_2023_1337_MOESM1_ESM.xlsx-Mutated_genes_in_each_group-NC09
Caption: gene expression protein and are predicted to affect the normal expression of the gene (**Supplementary materials**)  Supplementary file1 (XLSX 248 KB)
Genes (386): ZNF343, MST1R, CDH18, NPIPB5, TMEM169, KAT6A, ITGB4, ZNF790, ZSWIM4, FLNB, MCTP2, ADAMTS6, HCN2, CCDC188, PRDM8, CIBAR1, ACYP2, IGSF5, BEND3, LAMA5, OR10H5, NPVF, COL5A3, SLC37A4, ZNF646, ZNF598, NDUFB7, CNKSR1, NHERF4, FANCB, CRYBG2, SLIT2, TOP3A, ARHGAP24, PRKAG2, RIN1, FRYL, LAMA3, TMEM131L, TIGD1, DCXR, PRKD1, CEP152, MAN2B1, EHD3, DNAJC10, TMPRSS5, CTXN2, JAM2, AHNAK, SAPCD1, BIN3, SKIDA1, GPT2, NOL10, KLHDC9, HMGB1, COL28A1, APOL6, KLHL27, NEFH, SLC71A1, HOXA3, SELENOO, OR14A16, SLC38A10, AKAP12, SDHC, TBCK, TAFA3, KLHL25, HSPA12A, ARMH3, DNAH17, TMED6, CC2D1B, CNOT4, NDOR1, APMAP, MRPL48, COL14A1, SS18L1, PODXL, ZNF500, MYH7, KMT2C, ACKR3, FADD, PLCB2, TYK2, SENP6, SKOR2, SERINC2, MIIP, BAG6, SCARA3, TK2, TM9SF3, TRAK1, TMEM106C, PRRT4, EPB41L2, MSH3, JMJD7, BEST3, HACL1, SRRM2, SPMIP8, CTPS1, PRAG1, BSN, PROM2, SPHKAP, TRIM14, IPO8, ADGRG4, ITGAX, IL6R, VPS13D, DUSP15, RNF175, NREP, PLA2G4E, LRRC71, ACO2, CCDC177, TMPRSS3, PDPR, CLIC3, NCAPH2, BRWD1, STAB2, VSIG2, MEIOSIN, AUTS2, TMC1, CEP295, STYK1, ZNF772, COL24A1, EPHA10, CTDSPL, TCAIM, IFT172, TMC4, POTEH, RBM12, TM7SF2, ALPG, GFI1, CALHM2, DSG2, ALPP, RASGRP4, RIPOR1, ANKS4B, CHD1L, KCNA10, LRRD1, HEATR1, KY, VCL, SCRG1, SEC14L3, ARL2, TUBGCP3, NKX2-8, SHISA5, NBEAL2, CAPZA3, CENPI, MT1F, ELP2, PCDH12, ATF6, MUC13, RTN4RL1, ZNF521, PPL, BEGAIN, POTEC, SLC25A17, FMO4, NAT10, ZNF497, AGAP6, DBT, MTERF1, CPVL, CEP131, CEL, CLEC18B, SP7, RNMT, POLM, CPAMD8, KCND2, TCIRG1, NUP54, CBLL1, THAP12, SLC25A10, MACF1, XKR7, EPSTI1, TRAFD1, AKAP9, BIRC6, CA12, ATXN1, CUX1, SYNM, AXDND1, RAB1B, USH2A, TGM1, FRAS1, HEG1, ADO, LRRC15, CCDC141, IL17RC, ROS1, CRACDL, NRF1, STK31, P4HTM, TECTA, CEACAM1, PRKDC, VPS13C, KDM3A, ZC3H4, NUP107, IGFALS, CNOT1, TDRD9, ZNF75A, PHGDH, TTC22, FAT2, ITGA11, EID1, SLC46A2, JPH3, HIVEP3, EVC2, HMCN1, DENND11, WWP2, SMG5, WNT1, RMI1, ANO2, PPFIA3, TSPAN33, VWDE, DNAAF9, UBOX5, RREB1, ZKSCAN2, PCOLCE2, EIF2AK3, ANXA7, BRD1, IST1, VWA7, TCF7, RICTOR, BTN3A3, GRIN2A, PDZRN3, UNC13B, BEAN1, LRRC18, SSH1, ATP6V1E2, PAPPA2, GBP7, STPG1, VIRMA, YJEFN3, RELN, BECN1, MAK16, CRB2, MPI, CPNE8, SLC2A7, KCNJ15, PDILT, AKAP6, ABHD12, ANKRD52, SURF6, GOLGA6L2, NDUFA10, LIMK1, METTL21C, HERC2, TOX, NEU4, SFSWAP, MYH8, MSX1, UBXN11, PPP1R37, NUDT8, TCF7L1, KRTAP10-1, SART1, EPB41L1, VPS8, SLC22A16, SMARCA2, LMX1A, MCM9, ATP9A, ALG2, MCC, SPP1, FBXO39, DDX31, WDFY3, PLA2G2F, RIC8A, GBP1, CCR7, MFSD12, KIAA1614, MICAL1, APP, TMPRSS15, CHSY1, SHANK2, AMZ1, SERPINA7, OR12D2, ZFYVE19, FANCM, OR6V1, BPTF, MIGA2, GOLGA4, ACOX3, MT2A, TASOR2, CNN1, AZU1, SCIN, TGFA, DHRS7, LRIG2, RUNX1T1, OR5AR1, TTC13, ADAMTSL4, NOS3, CFAP99, OBSCN, DQX1, GPR61, HIP1R, IGSF9, NFYC, COL8A1, MELTF, CNGB1, ARSI, ARHGEF11, PHRF1, SORCS2, OR2T11, ZDHHC21, RET, PAPPA, EBF3, PKD1L2, SLC25A20, A2ML1, PRRC1, ADAMTS15, CLTCL1, PPP1R9B, MSANTD1, GP6

Column: 43032_2023_1337_MOESM1_ESM.xlsx-Mutated_genes_in_each_group-NC10
Caption: gene expression protein and are predicted to affect the normal expression of the gene (**Supplementary materials**)  Supplementary file1 (XLSX 248 KB)
Genes (338): TNFRSF18, PRAMEF1, GP6, CALCOCO2, YTHDC1, FAM151B, TECPR2, PLXNA3, NIBAN3, SPEN, ATP8B3, ABHD5, JMJD4, OSGIN2, RBL1, SEC14L5, SH3TC2, TNXB, SLC2A7, HAS1, CNKSR1, NUP188, KLHL1, SKIC2, GDF15, OR4L1, DNHD1, RNF44, CACNA1G, ASPM, VPS45, CD1A, ABCA1, LDLRAD1, SETD2, PCDHGA3, ATP8A1, SERINC2, VGLL2, TUBGCP6, RYR3, CEP295, TRIML1, GFI1, KRABD3, CHEK2, GP1BA, BCL11A, RCBTB2, SRM, RDH16, ZNF526, SH3TC1, SH2D3A, ZNF511, MYBBP1A, GFPT1, LCN2, ASNSD1, EFEMP2, NFAT5, CES1, BEND3, MS4A14, LIG1, EIF3M, NDUFB2, GCGR, OR52N4, PLK4, CDKL2, SYNM, SLC12A3, NDUFS3, WNT5B, H2BC9, BCAS4, PCDHGA11, LRP4, ANO4, HEATR5B, MLH3, SLC5A7, INAVA, MAPK14, RIC8A, CNTNAP4, BRSK2, FBP2, ZSWIM6, LARS1, NFATC3, KRT72, AMOTL2, ZNF208, ADAM21, PKIG, CLCA4, SAXO4, CCNB3, FLG2, SV2A, DNAAF8, ZNF132, SH3YL1, AP5Z1, KRTAP4-3, SPINK5, RBFA, LONRF1, STBD1, COMMD8, ZNF729, KRT15, FSCN3, RNF135, ECD, DNAH1, NEB, CDSN, CYP4F2, MYH2, VASH2, PRDM9, NR2F6, C15orf62, ZNF282, GALNT17, DOCK5, CCT8L2, RNASET2, KDM5A, DGKB, EMG1, CAPN5, HMGCL, ZNF71, TMPRSS3, KRTAP16-1, NOMO1, SLC30A1, GSG1L, DAB2, LRRC4C, HSPG2, DAPK3, MUC22, TUBA3E, UBE3B, SPECC1L, GMPPA, TRIM26, PRODH2, ABCA5, NBPF1, CNDP1, TTN, IST1, TBP, SLC5A3, GJB2, CRACDL, POLE, HSPB2, HSF1, TNC, FASN, PDILT, NEMP1, LRIG3, ITGAE, CPLANE1, ANXA9, AOAH, PSG3, ZKSCAN8, ANGPTL5, KMT5C, ERMAP, UTP4, NOTCH4, PRUNE2, NOC2L, POLI, UEVLD, SLC22A16, FRRS1, C6orf136, TFIP11, SAP18, CDK15, SLC19A2, FSCN1, SYNGR3, CALCA, NCAPD3, CC2D2A, DNAH3, NPIPB5, PPP1R15B, RBBP9, ATP6V0A2, GC, TRIM16, CPA2, MEGF11, KCNN2, ARHGEF6, FAM217B, ATP4B, CDK5RAP2, MROH7, LCT, TMED6, FAM149B1, TCHH, ARF4, FRMPD1, UBXN11, PTPRQ, LRRC2, SLC41A1, LRRC28, TRDMT1, KIF18B, ATP9B, SENP7, CCS, MEIOC, GPALPP1, ACKR2, HMCN1, KLHL11, COBLL1, GNAL, ITGA9, PCOLCE2, OPLAH, KCP, DBF4, DSG3, MORC2, MDN1, POLR1B, IFT140, REM1, PRCC, BCAR1, CCDC66, ACSM3, PARP4, C6, THBS1, USP28, C2CD5, RMDN1, AGBL1, AFTPH, PTPN13, FN1, SPATA46, ASIC5, TRAK1, UGGT2, CASTOR1, RUSC2, TTLL2, ZFYVE1, TLNRD1, PCDHGB6, CACNA1D, VPS35L, EFCAB6, KIAA1143, FANCG, PARP9, ZNF239, PPP1R16A, TET1, RSPH14, CWH43, LGI2, ZNF469, ACTR10, PDCL2, SEMA3A, CACNA1E, AMBRA1, CIAO3, ARNT2, ROS1, GKN2, SPTBN1, MUC16, HEG1, CACNA2D4, SFT2D3, GGT5, TRIO, BARD1, TSLIG3A, PEX6, ABCA2, ABCA4, DPYD, CCDC178, MEGF9, RETSAT, CDH20, B3GAT3, OR2J3, PRDM1, CHRNA9, WNK1, AKR1C1, PARD3, NEFH, DST, PRSS36, CIMAP1B, PMM1, NOTCH2, CAPRIN2, GALNS, DUOX1, GALK1, NR2C1, GNPTG, ELAVL4, KSR1, KNL1, OR5T2, CYP26B1, DEFB125, SGCA, USP7, PGM5, MYH1

Column: 43032_2023_1337_MOESM1_ESM.xlsx-Mutated_genes_in_each_group-NC11
Caption: gene expression protein and are predicted to affect the normal expression of the gene (**Supplementary materials**)  Supplementary file1 (XLSX 248 KB)
Genes (335): SPIRE2, IQGAP2, INKA2, VWCE, TEKT1, FAM193B, AAAS, NEB, G6PC2, EPX, TAS2R39, CPNE7, BUB1B, SP140L, NPHS2, XRRA1, TRPV3, ATG7, CXCL17, TG, KIF9, NOTCH1, BANP, AGL, ME2, ITGA8, DDO, ANKEF1, COL4A4, USP36, KMT2D, PHF12, TUBA3E, ZFP90, GARIN3, B3GNT6, CEL, PDE6C, SLC5A3, RASSF6, MTMR10, AOAH, DMRT3, MYO5B, RNF40, NTRK3, LRRC4B, MLNR, TRAM2, USHBP1, QRICH2, GLDN, ZNF75A, POLI, PRR14L, MEGF6, PEX11G, CLEC19A, RTTN, RSPH6A, GPR84, RXFP3, CIMIP2B, CNTN5, GOLGA3, PREP, CYP11A1, TNC, DYSF, USP20, PRAC2, JMJD1C, PTGDS, SETX, SPTBN5, RAB3GAP1, MELTF, STAMBP, GBF1, SETD1B, SRRM2, TRAF3IP3, SVEP1, ALMS1, CR1, SLC2A2, INPP5F, UBXN11, HCN3, KPNA3, PTPN23, PCDHA8, PLCL2, ADRA2B, UPF2, PSMC6, ONECUT3, ZNF317, PCDHGA12, BSG, C1orf116, C2CD4D, FAM174B, ITGA5, EAF2, ATP8B3, TATDN2, OXA1L, INCENP, SHOX2, C4BPA, ST6GALNAC1, TRIM2, SULT1A1, RNF150, NEK8, ZNF792, VTI1B, RIPOR1, AP4E1, TRHDE, FBN3, DUS2, GJC2, ZNF436, KCNN2, GSK3B, AATF, VSTM4, GAA, UBQLN2, KLHL17, LSS, MYH13, HMG20B, CST7, SLC2A7, ALDH3B2, SLC37A4, TBP, SMTN, PLEKHG1, CNDP1, TMEM121B, IST1, LASP1, NTMT2, KIF22, SIGLEC1, LTBP2, YIPF4, GOLGA6L2, HRCT1, PALM3, ITPR3, LRRC8C, OR2AT4, VPS13C, CAPN11, XIRP2, RHOBTB3, DIAPH1, ZNF14, CYP27A1, DNTT, ZNF148, OPTC, MMAA, MYO3B, OR2L8, SLC35G1, SMIM15, CACNA1A, DDB1, TAF1L, POLL, EPS8, GGCT, LIME1, MARCO, CYFIP2, TMC4, NEMF, DNAH8, KLHL7, KRTAP9-1, OXR1, NOP16, ELAC2, DNASE2, HYLS1, RNASET2, ARMC5, NAP1L1, FLNC, GABRR1, ACSM1, PRRT3, APOBEC3H, DDB2, LFNG, TECPR2, NRIP1, PIGX, PCNX3, MAP10, MYCBP2, FBXO47, TMEM231, NCOA1, GJB2, IL4I1, SPATA33, MLXIP, INPP5J, ALPK1, INO80E, SCTR, GLI3, DNHD1, SERINC2, ZFHX4, CIB1, HSPB2, IL3RA, BEND3, KIAA0319L, VCP, C2orf42, ZSCAN10, LCN2, RNF212, TEX44, MEF2A, PARP4, DNASE1L2, ZBED8, PRDM1, MGAM, FBXO17, MYH10, MTHFD1L, PRAM1, DDX56, SUPT6H, MMP26, AKNAD1, PRR12, PLEKHA4, LRRC1, C16orf46, ACTR3C, LRFN2, CYP4V2, TMEM191B, MINDY2, RSPO4, OR10H1, SPIB, FZD8, FCMR, PARP2, ALOXE3, ABCA7, TNRC6C, MLLT10, ALDH3A1, TTN, CHST13, ABI3BP, SPAG5, TSPO2, AQR, ANXA11, MUC19, MCF2L2, PPP1R13L, TRPV5, TTF2, ARHGAP45, RETREG3, ATL1, ASB10, MEDAG, NHSL2, NPRL3, UNC5C, GK2, FYTTD1, CTNNA3, THBS1, CNGB1, GGA1, ARAP1, MYH6, EPHA2, TPBGL, AVIL, GNB5, CROCC, ERN2, HIP1R, ATAD2, CD28, NLRP2, HACE1, VWA8, APCDD1L, TGM1, ITGB4, COL9A1, HSCB, ANK3, UBASH3B, LEPR, GSN, CYB5R5, MAP1B, HSD11B2, ZNF513, ELOA, EVI5, DDX55, SAMD1, MUC4, NCKAP1, EGR4, KRABD3, ERP44, TLN1, ACSL3, NLRX1, SLF2, KAT6A, UST

Column: 43032_2023_1337_MOESM1_ESM.xlsx-Mutated_genes_in_each_group-NC12
Caption: gene expression protein and are predicted to affect the normal expression of the gene (**Supplementary materials**)  Supplementary file1 (XLSX 248 KB)
Genes (349): LAX1, C16orf95, ARHGEF11, SLC35F3, TLE1, SEC24C, TNFRSF17, MMP21, UMAD1, BPI, APOBR, MSRB3, INTS3, KMT2B, SLC14A2, CAP1, RNF130, NAGK, KRT32, PLEKHA6, PRIM2, PDIA4, GLB1, RAD54B, INPPL1, NAT1, KDM5B, CYP2E1, GCNT2, CDHR5, ASB2, SLC17A6, WASHC2A, OR5D16, FAM174B, POMGNT1, PHLPP1, OPLAH, SLC60A1, ROBO4, GALK1, MYO1A, ELOA, TLN1, IL33, MNMIP1, SCUBE3, TASOR2, SPC25, SMARCAD1, NOS1, MPO, ARHGEF17, MMP8, ZNF474, STAT3, ATXN1, LMCD1, ACTR3C, SBDS, TMPRSS15, XKRX, C9orf50, KRT3, ZNF417, KRT6A, STPG1, FAM20C, HEY2, GCN1, UNC13C, KIAA1217, NHERF1, GLRA1, ADAMTS1, COL5A3, MAN2A1, KCNV2, POR, GPR6, FAM194C, ZMIZ1, TFRC, KISS1R, SYNE2, SH3BP4, TOP6BL, RGSL1, SYNDIG1L, SCUBE1, PDLIM2, NPHP3, EZH1, ITGA9, TLR2, FRYL, AGBL2, DMD, OBSCN, GDF9, CC2D1A, COL11A1, DNAI2, CNTN6, DYNC2H1, DYNC1LI2, MRI1, SLC25A39, ZNF837, PLEKHH2, AP1S1, LSM4, ZNF615, TOGARAM2, COL6A3, GMPPA, LRP1, XIRP2, TNFAIP3, TSNAXIP1, CCDC14, TIGD1, CIBAR2, FANCD2OS, AARS2, SUV39H1, PGR, CEP72, RIC8A, S1PR3, SCIN, SEPTIN3, SPEM2, QPCT, IST1, OR10G4, LAMA1, EIF2D, OGFOD3, FUT7, MCC, DDHD1, DCC, POT1, OSGIN1, UBXN11, ACOT2, WDR72, NT5DC4, WNK1, DNAH12, NOP2, ZNF526, C1S, SLITRK2, IRF5, CATSPER2, NPDC1, RTBDN, CPA4, SIGLEC7, KAT14, GNPTG, SEMA4G, ADAM30, WIPF3, PHGDH, POFUT4, TIGAR, DENND2C, MRPS30, ZBTB9, MAGI3, GPR183, VKORC1L1, SPEG, POLR2F, MATN3, ADGRG2, KHNYN, SFI1, VEGFB, ISX, RNF17, NOS3, TRIM40, MRPL1, SLC26A9, AHNAK2, FAN1, EBI3, ISOC1, CSPP1, CEP350, OR13C2, HMCN2, LRPPRC, HSPG2, ADAM12, VPS37B, PLEC, DNAH7, SCRIB, CCDC73, OS9, KANK1, NBPF1, L2HGDH, CARD8, OR10G9, TACC2, EYS, SORL1, ZNF354C, PPP1R15A, CAVIN2, LTBP1, PLCB2, COPG2, PDXDC1, WDFY3, SCRG1, MYO15B, SLC26A8, FCMR, CHD5, CEL, CACNG8, CDCP2, NOL10, NOSTRIN, DPP7, ARCN1, DVL2, SLC38A9, PRIMA1, SSTR5, CPN1, AGR3, LYST, CISH, DLX6, KIF14, MCTP2, KALRN, ZNF592, RBL2, CNTRL, KAZN, HEG1, ENPP6, LAMA2, TMEM132E, TGS1, ABL2, DLL3, TNFRSF13B, OR5B17, ITIH5, NBN, LAMC2, ATP13A5, ST14, PITPNM1, MCM3, CCDC38, CENPT, FAAP100, COBLL1, CAMP, KLHL42, PADI4, MTCL1, AKAP6, CCDC88A, GAPVD1, OMD, MBTPS1, FRMPD3, IL23A, SRCAP, TMOD4, PTGIR, CELSR1, MSH2, MUC13, MMACHC, TENT2, MCM10, SACK1E, DNAI7, DNAH17, H1-2, RASSF1, MMP12, GPD2, OR56B1, LFNG, CHKA, OR10G7, FARSA, KIF22, ELAPOR1, ATP6V0D2, TMC3, NECAP2, TCEA3, NT5DC3, ANKRD1, CSHL1, SMARCC1, UGT1A5, SH3GL1, CRISP3, TCN2, BPTF, CRISPLD1, ALB, SLC22A15, BRIP1, REN, BOD1L1, TBP, EP300, TNC, ANK3, XPO6, ABCD4, GHSR, ARHGEF18, TCF3, PLD3, NEUROD6, ZRANB3, ENTPD3, GFI1, NCOR2, CAMK4, DNAH9, ZNF770, TNRC6B, CASQ2, KLHL1, TAOK1, C5, P2RX4, PTGER1, PFAS, IGSF9B

Column: 43032_2023_1337_MOESM1_ESM.xlsx-Mutated_genes_in_each_group-NC13
Caption: gene expression protein and are predicted to affect the normal expression of the gene (**Supplementary materials**)  Supplementary file1 (XLSX 248 KB)
Genes (316): PGLYRP4, GTF3C1, SACS, ZNF646, B3GALT1, ADAMTS18, SIAH3, GOLGA8M, IGFN1, NUTM1, LONRF3, SIRT1, LCE1F, OLFM4, ZNF148, MAP7, MAP7D1, TFAP2E, DGKH, ETV4, WNK3, HEATR5A, DDX28, NR5A2, SUCO, QRICH2, PCDHGB4, CFAP43, PPP6C, DDHD1, TEX26, OGG1, GALNT2, NR4A2, ACOX2, SHB, PRLHR, KRT6A, FASTK, HECW1, SORL1, DNAH11, SBSN, OBSCN, TGM4, USP49, TEKTL1, IPO4, PPFIA1, SLAIN2, RNF213, CCDC125, ITPK1, NPRL3, PRG3, GYS2, IPO8, CFTR, TLCD5, CTBS, RNPEP, CASQ1, CBR4, ART5, CNTRL, BAZ2A, MYEF2, CGNL1, TRPM1, RTKN2, EFEMP2, CNGB3, STRN3, ZCCHC2, CHN2, TRIO, CMYA5, RIMKLB, EP400, ALPK2, CLPS, CALR, CEP72, CFAP58, GFI1, TELO2, TNC, DLL4, ABCC10, MRPL11, DOCK2, ANKRD61, C14orf132, PERM1, MARVELD3, COL14A1, PALMD, ATP10B, ADGRL3, SETD5, RIN2, EPB41L4A, MAN2B2, KIF26B, PRB4, BEST3, ITPR1, POU2F1, PKHD1L1, FGD5, OR8G5, DPY19L1, LTN1, CCDC88C, BOLL, PAXX, ASZ1, LARP7, ANGEL2, ZSCAN25, DNAI7, RSPH6A, ANKRD1, GALC, ATG9B, CHL1, ZNF841, ANKRD33, ATP13A5, TMEM132A, GP6, ACTR3C, AVPR1B, SLC2A5, RASAL2, CPXM2, GARIN3, NBPF9, KIAA1328, UPK2, IZUMO3, MAPK8IP2, SLC1A7, USP21, ARHGEF37, ATP9B, ACE, TRAT1, TXLNB, ARID1A, NPHS1, ALG1, FMN2, MLIP, KLHL29, GNRH2, MYO15A, TBX19, PCDH12, MACF1, AACS, ABCC1, ZNF716, MPP4, SOX18, EXOC3L2, METTL25B, IST1, ROBO4, MS4A18, NSMAF, MCU, RETSAT, L3MBTL1, C22orf42, PLCG1, CBLN1, ATR, SERPINB12, TMEM200B, UFSP2, GPR137C, KANK2, MUC22, VWF, SATB1, NTRK2, LARS1, SERPINB7, MDH1, BICRA, SORCS1, SEC16A, ZC2HC1C, CSH2, SFRP1, MAGI3, DNAH7, PATJ, CRYBG1, ZBED4, MYH7B, MYO18A, PRSS12, DOHH, CCDC66, HDAC4, BEGAIN, PXN, RHBDF2, LRRK1, TTLL3, HDAC11, ABCC11, OTOF, TMEM121B, NPIPB5, GOLGA8H, CCDC177, COL16A1, TRPM3, FANCC, EPRS1, FAT4, SHTN1, ENO4, GAPVD1, SPTBN1, SELENON, HABP2, LTBP1, PRPH, UBE2O, IKZF4, THUMPD2, CNOT1, C2CD5, PROSER2, PRDM9, ZIM2, KCNK12, DCST2, CC2D2A, KLHL38, FFAR2, LINGO4, NIN, SGK2, KLHDC8A, ANXA7, CNGA4, SETX, ATP6V1A, AMY2B, ARHGEF40, ZNF714, GPSM1, LAMA5, RRBP1, LONP1, EXOSC1, UNC93B1, ITGAX, CPLANE1, OR51F1, PTCH1, NRTN, NBPF1, S100PBP, P2RY6, FBN2, SLCO2B1, CUL2, LOXL1, ENPP1, IFT54, NLGN3, DHX34, GABRB3, GFM2, ITIH3, NDUFS1, CADPS2, TTN, GRIN3B, TIGD4, CROCC, PGR, TMCO4, GADL1, MYRF, SEC24B, PROM2, WNT6, ARHGEF28, CHI3L2, FLG, TBC1D32, RAB29, OR8H2, SYNE1, ADI1, MUC4, CPEB2, INSRR, EMILIN3, STAB1, AKR1C1, WFIKKN1, USP8, OGDHL, SMG7, KIF19, SH3RF1, LRRC45, ZZEF1

Column: 43032_2023_1337_MOESM1_ESM.xlsx-Specific_positioning-GENE
Caption: gene expression protein and are predicted to affect the normal expression of the gene (**Supplementary materials**)  Supplementary file1 (XLSX 248 KB)
Genes (18): BPTF, FAM174B, CASQ2, CCDC177, OBSCN, MUC16, NT5DC4, TRIP10, USH2A, PCLO, TTN, NEFH, ALMS1, PLEC, IST1, RIC8A, DNAH11, MUC19

Column: 43032_2023_Article_1337.nxml--Unnamed_0
Caption: IST1, NEFH, CCDC177, TRIP10, FAM174B, USH2A, PCLO, CASQ2, BPTF, MUC19, ALMS1, PLEC, NT5DC4, MUC17, RIC**8**  Overview of common mutations in four groupsTTNIST1NEFHCCDC177TRIP10FAM174BUSH2APCLOCASQ2BPTFMUC19ALMS1PLECNT5DC4MUC16RIC8AOBSCN
Genes (28): NEK4, RYR2, SLC26A4, USP40, PCDH15, FOXN1, RECQL5, C1orf167, DCT, PCSK6, HGFAC, DOCK8, CHD9, CUBN, ENKUR, GPR158, ITGB5, MUC17, NBEAL1, PPFIBP2, FLII, MICAL3, DCAF13, PBRM1, ANKRD11, PRRC2A, NCKAP5, AKAP13

Column: 43032_2023_Article_1337.nxml--nIHH1
Genes (5): PDZD4, BRF1, SRP54, DSP, PBRM1

Column: 43032_2023_Article_1337.nxml--nIHH2
Genes (12): CYP2C8, PIK3C2B, ANK1, CYB5D2, BICC1, COL12A1, TOP2B, TXNDC5, COL11A2, KPNA2, USP2, VAV2

Column: 43032_2023_Article_1337.nxml--nIHH3
Genes (5): ITGB5, PCSK6, GPR158, RECQL5, PRRC2A

Column: 43032_2023_Article_1337.nxml--nIHH4
Genes (6): DCAF13, SLC26A4, DCT, NCKAP5, RYR2, MICAL3

Column: 43032_2023_Article_1337.nxml--nIHH5
Genes (7): DOCK8, FLII, HGFAC, AKAP13, PPFIBP2, RYR2, ITGB5

Column: 43032_2023_Article_1337.nxml--nIHH6
Genes (6): FOXN1, MICAL3, HGFAC, GPR158, PRRC2A, C1orf167

Column: 43032_2023_Article_1337.nxml--nIHH7
Genes (7): NCKAP5, PCDH15, NBEAL1, HGFAC, NEK4, PBRM1, PRRC2A

Column: 43032_2023_Article_1337.nxml--nIHH8
Genes (6): FOXN1, USP40, ENKUR, PCSK6, CUBN, PBRM1

Column: 43032_2023_Article_1337.nxml--nIHH9
Genes (6): MRC2, CPA6, PYCR2, NARS2, LENG8, ZNF236

Column: 43032_2023_Article_1337.nxml--SN2
Genes (11): AKAP13, ANKRD11, SLC26A4, NEK4, PBRM1, MICAL3, HGFAC, GPR158, RYR2, DOCK8, C1orf167

Column: 43032_2023_Article_1337.nxml--SN3
Genes (7): USP40, PCSK6, ENKUR, SLC26A4, DCT, NCKAP5, PRRC2A

Column: 43032_2023_Article_1337.nxml--SN4
Genes (6): DCAF13, AKAP13, FOXN1, MUC17, CUBN, ITGB5

Column: 43032_2023_Article_1337.nxml--SN5
Genes (6): NEK4, ANKRD11, CHD9, FLII, FOXN1, DCAF13

Column: 43032_2023_Article_1337.nxml--Gene
Genes (17): BPTF, PCLO, IST1, NT5DC4, MUC19, CCDC177, MUC16, OBSCN, NEFH, FAM174B, ALMS1, RIC8A, CASQ2, PLEC, TTN, TRIP10, USH2A
